Paper: PMC4764357
Gene lists read by software from the paper's tables and supplementary files (Rummagene). Names were converted to human gene symbols, whatever the organism studied; row order is not kept.

Column: pone.0149628.s009.xlsx-Sheet1-Gene
Caption: ARTN, EGR1 and ZEB1. Of these, only FOS had a q-value less than 0.001 (**S3 Table**)  Statistical analysis of expression changes between amplified and non-amplified cohorts.q-values were used to identify statistically significant changes between the amplified and non-amplified cohorts.(XLSX)  Click here for additional data file
Genes (166): G0S2, PTPRS, AKT3, MST1R, POLB, IL1R2, POLD3, SULF1, FN1, PLPP5, ERBB4, GRB7, ITGB1, CDH1, TP63, FAP, DUSP2, FGF18, COL7A1, NRTN, BTC, FXYD5, CCN2, HRAS, FGFR2, DDR1, SFN, AKT1, CDC25C, EIF4EBP1, CCND1, TM2D2, IL6, SMN1, TOB1, VIM, ETV5, HOOK3, PTEN, DUSP6, FZD2, FGFR1, TP53, SYK, ASH2L, EGFR, VDAC3, PSEN1, ETV4, MUC4, DCN, TCIM, NSD3, MAFF, ZNF106, ELF1, BAG4, EREG, BASP1, LOX, PHLDA1, IRS2, SPRY4, ITGA5, PIK3CA, EFNB2, PROS1, PSPN, HBEGF, FGFBP1, ETV1, CTSL, S100A6, COL12A1, ITGAM, CBLC, SNAI1, MAP2K1, FOXO1, MET, LGALS3, ANXA1, GFRA3, LSM1, SNAI2, LAMC2, FGF2, MSN, ERBB2, BRF2, AP3M2, SPRY2, ERLIN2, MTOR, HAND2, STAC, KL, FABP7, ITGB6, SERPINE1, ZEB1, SPRY3, GPR176, STAT3, CDH3, FGF13, SPTBN2, ETS1, FOS, FGF7, CTSB, CRIM1, FGF12, SPRY1, FRAT2, DDHD2, FGFR3, TRIB2, NRAS, EGR1, NFYA, FGFR4, DUSP5, AREG, LETM2, SLCO4A1, LCK, FGF1, SERPINB1, FGF11, TGFA, MAPK13, ETS2, FGF14, CFL1, GDNF, NRG1, BRAF, CD274, TWIST1, GFRA4, KANK1, COL21A1, KRAS, FGF10, PHLDA2, NRG4, ZNF703, REL, MKI67, FGF3, TACC1, MAP2K3, COL1A2, HOXA3, LZTS1, EGF, DUSP4, ANXA4, COL5A1, ARTN, PLPBP, CLU, IGF1R, ERBB3, EPHA1

Column: pone.0149628.s008.xlsx-Sheet1-Gene
Caption: 8p12 amplicon genes, FGF receptors and ligands as well as additional genes of interest (**S2 Table**)  nanoString codeset genes and probe sequences.(XLSX)  Click here for additional data file
Genes (195): CDH1, EGR1, EFNB2, ITGA5, FZD2, ZNF106, FGF9, PLPP5, NRG1, DCN, CBLC, B2M, LCK, PHLDA1, GFRA1, FGF16, AREG, NRG2, MAPK13, DUSP2, IRS2, SULF1, VIM, FGF14, FGF1, ZEB1, NRG4, NRTN, FGF22, EGF, CFL1, SERPINE1, GFRA4, CCN2, PTEN, ZNF703, FGFBP1, RAB11FIP1, CDC25C, IL1R2, LZTS1, SPRY2, CRIM1, FGF13, HBEGF, FGF21, FGFR3, TCIM, PGK1, ASH2L, FABP7, FOXO1, BASP1, MAP2K3, EGFR, FGF3, HOXA3, BRF2, GAPDH, AKT3, DDHD2, MSN, DUSP5, DDR1, FGFR4, ANXA1, MKI67, FGF18, TWIST1, KRAS, GFRA3, COL12A1, MTOR, PROS1, S100A6, ANXA4, ACTB, KANK1, ADGRB3, SPTBN2, STAT3, IGF1R, ETS1, NRG3, GFRA2, ETV5, CLTC, COL1A2, ELF1, RPLP0, FGF11, CLU, FGF5, MAP2K1, SERPINB1, KL, TP53, KLB, HAND2, ERBB2, FGF23, DUSP4, HOOK3, LAMC2, ETV4, MAFF, LCT, FXYD5, EREG, RPL19, NRAS, ERBB3, SNAI2, TOB1, TACC1, FGF6, TP63, FGFR1, REL, FGFR2, SPRY4, ETS2, G0S2, RET, IL6, FOS, ERLIN2, TRIB2, COL5A1, SFN, FGF17, BAG4, AP3M2, FAP, SPRY1, FGF19, COL7A1, VDAC3, PLPBP, FGF12, PHLDA2, TGFA, FGF20, BRAF, MUC4, PIK3CA, SMN1, CTSL, SYK, ETV1, LGALS3, FGF4, CDH3, POLB, FGF8, ITGB6, PTPRS, GPR176, ITGB1, LETM2, LDHA, CD274, NFYA, FGF10, PSPN, FRAT2, STAC, CTSB, BTC, NSD3, TM2D2, FGF2, FGF7, SPRY3, GRB7, COL21A1, EPHA1, GDNF, DUSP6, AKT1, ITGAM, EIF4EBP1, HRAS, PSEN1, MST1R, FN1, POLD3, ARTN, SNAI1, SLCO4A1, LOX, LSM1, CCND1, ERBB4, MET

Column: pone.0149628.s010.xlsx-qPCR_3primeassay-3_prime_assay; pone.0149628.s010.xlsx-qPCR_3primeassay-Middle_assay; pone.0149628.s010.xlsx-qPCR_3primeassay-5_prime_assay
Caption: FGFR1 copy number (mean r = 0.61, 0.58 and 0.56, respectively and p <0.0001) (**S4 Table**)  Spearman correlation analysis of association between copy number and gene expression.(XLSX)  Click here for additional data file
Genes (184): ETS1, VIM, DUSP2, CRIM1, ETV1, RAB11FIP1, FGF20, BASP1, TP63, STAC, MTOR, ELF1, CDH3, SNAI1, TCIM, ARTN, CCN2, CDH1, EGR1, BRF2, NRAS, HOOK3, BAG4, GFRA1, SYK, LZTS1, STAT3, FGF14, FAP, FGFR4, MET, POLB, PLPBP, GDNF, CCND1, CD274, DUSP5, LOX, AP3M2, FGF12, FGF16, PLPP5, PHLDA2, NRG4, SERPINE1, ZEB1, COL7A1, PROS1, FABP7, IRS2, DDHD2, NRG2, FZD2, ERBB3, COL21A1, HOXA3, COL5A1, DDR1, CDC25C, CFL1, EFNB2, HRAS, GPR176, ANXA1, DUSP6, GFRA4, MUC4, TGFA, IGF1R, FGF18, PTPRS, REL, LSM1, VDAC3, NRTN, MAP2K3, LCT, ITGB1, ERLIN2, COL12A1, ETV5, FN1, KLB, LAMC2, FGF19, ERBB2, ZNF703, FGF13, EREG, FGF2, ADGRB3, ITGB6, MKI67, MSN, DCN, FGF8, IL6, FGFR2, GRB7, EPHA1, LCK, CTSL, FGF9, FGF10, TM2D2, HAND2, GFRA3, FRAT2, KRAS, NRG3, BTC, FXYD5, EGF, FGF1, FGFR3, FOS, PHLDA1, MAPK13, SMN1, SPTBN2, SPRY2, COL1A2, TRIB2, POLD3, AREG, SPRY1, G0S2, IL1R2, AKT3, ZNF106, FGF21, FGF11, SPRY4, ETS2, PIK3CA, FGF7, SFN, RET, SLCO4A1, SNAI2, PSEN1, TOB1, CLU, SERPINB1, MST1R, ASH2L, KL, CTSB, TWIST1, MAFF, NFYA, ITGA5, PTEN, ITGAM, KANK1, NSD3, FGF3, PSPN, FOXO1, FGF5, HBEGF, NRG1, GFRA2, EGFR, DUSP4, ETV4, SULF1, MAP2K1, TP53, FGF4, TACC1, AKT1, ERBB4, CBLC, S100A6, LGALS3, BRAF, FGFBP1, EIF4EBP1, FGF17, LETM2, FGFR1, SPRY3, ANXA4
